Paper: PMC4843888
Source: Rummagene, which extracts columns of genes from supplementary tables. Genes are given as human symbols even where the study used another organism, and not in the table's order.

Column: ktmp-02-02-1040604.nxml--Channel
Caption: important role in detecting ambient temperature change but also in regulating core body temperature (**Table 2**)  ThermoregulationTRPV1TRPM8TRPA1TRPV3TRPV4
Genes (5): TRPV4, TRPA1, TRPV3, TRPM8, TRPV1
